Source: Rummagene, which extracts columns of genes from supplementary tables. Genes are given as human symbols even where the study used another organism, and not in the table's order.

Genes (5): TNF, PLPP3, HSPA1B, EDN1, CXCL2
Column: diagnostics-13-03542.nxml--Nine_Genes_in
Caption: **Table 1**  Nine candidate hub genes are shown in Figure 2A, and the genes were included in the MEgreen module and MCODE analysis of WGCNA. Four genes were obtained via WGCNA, and two genes were obtained after MCODE analysisLOC728830EDN1HSPA1BPPAP2BCXCL2TNFLOC643930LOC387763LOC642093

Paper: PMC10706716
